Gene lists read by software from the paper's tables and supplementary files (Rummagene). Names were converted to human gene symbols, whatever the organism studied; row order is not kept.

Genes (373): ABTB3, ACO1, ADAMTS18, ADAMTS6, ADGRL3, AFF2, AFG2A, AGAP1, AIMP1, AKT3, ALDH1A2, AMBRA1, ANAPC10, ANKRD10, ANOS1, ANP32E, AP1S2, AP3B1, APC, ARB2A, ARPP21, ARRDC3, ATF4, ATP1B1, ATP5F1B, ATP6V0C, ATXN1, AUTS2, BCAS3, BCL11A, BCL11B, BNC2, BORA, BRIX1, BTBD9, BTG1, C2CD2L, CACNA1C, CACNA1H, CACNA2D1, CALM2, CAMK2D, CASK, CAST, CCDC88C, CDC42, CDH11, CDK14, CDK8, CDKAL1, CDKL5, CENPP, CEP120, CEP128, CHCHD3, CIT, CKAP4, CMIP, CMSS1, CNNM2, CNTNAP5, COL12A1, CTDSPL, CTNNAL1, CUX1, CUX2, CXCL12, DAB2IP, DACH1, DACH2, DAPK1, DCDC2, DCP2, DENND1A, DENND4C, DGKB, DHX29, DIAPH3, DIP2C, DMRT1, DMXL1, DNAJA1, DNAJA4, DOCK1, DOCK9, DPH6, DPP10, DSP, DTNA, ECPAS, EDIL3, EEFSEC, EFNA5, EIF2AK3, ELP4, EML4, EPHA4, EPHA5, ERBIN, ESRRG, EXOC4, EYA1, EZH2, FARP1, FBN2, FBN3, FBXL17, FBXL7, FBXW7, FER, FGF12, FGF14, FGFRL1, FIGN, FOCAD, FREM1, FRMD3, FRMPD4, FTH1, FUS, G2E3, GALNT18, GAPDH, GATA4, GLI3, GNB1L, GNE, GPI, GRIA2, H3-3B, HAUS6, HIC2, HINT2, HJURP, HMGA2, HMGCR, HOOK3, HOXB3, HS6ST2, HSP90AA1, HSP90B1, IL1RAPL1, IL1RAPL2, IL6ST, INCENP, IPO11, ITGAV, ITPK1, JCAD, JMY, JUN, KALRN, KANK1, KCMF1, KCNG2, KCNMA1, KCNQ5, KIAA1217, KIF14, KIF2A, KLF6, LAMP1, LDAH, LEF1, LIFR, LIN28B, LMAN1L, LPP, LRMDA, LRP6, LRRC4C, LRRCC1, LRRTM4, MAGI1, MAGI2, MAML2, MAN2A1, MAST4, MCC, MEIS2, MET, MEX3B, MID1, MINDY3, MIPOL1, MN1, MND1, MPDZ, MSH3, MSRA, MT-ATP6, MT-ATP8, MT-CO1, MT-CO2, MT-CO3, MT-CYB, MT-ND1, MT-ND2, MT-ND3, MT-ND4, MT-ND4L, MT-ND5, MT-ND6, MTMR12, NAA35, NCK1, NCKAP5, NFAT5, NFIA, NFIB, NKAIN2, NOVA1, NOX3, NPAS3, NR2F2, NR3C2, NSA2, NUP85, P4HB, PAIP1, PARD3, PATZ1, PAX2, PBX3, PCCA, PCDH7, PDLIM5, PGGT1B, PHF21A, PIK3C3, PIP5K1B, PLAA, PLCL1, PLEKHA5, PLIN2, PLOD2, PLXNA4, PNRC1, PPHLN1, PPIP5K2, PPM1H, PPWD1, PRKAA1, PRLR, PRR5, PRTFDC1, PRTG, PSIP1, PSPC1, PTCH1, PTGR3, PTPN21, PTPRD, PTPRG, PTPRT, PTPRU, QKI, RAD23B, RAD51B, RAD54B, RAI14, RALGPS2, RBFOX1, RBM3, RBMS3, REEP5, RICTOR, RIMKLB, RNF20, RNGTT, ROBO1, ROR2, RORA, RPL17, RPL23, RPS15, RPS17, RPS19, RPS28, RPS6, SASH1, SBF2, SECISBP2, SEMA3A, SEMA4D, SEMA5A, SERINC5, SGCD, SGMS2, SHISA9, SLC12A2, SLC23A2, SLC35F1, SLC6A15, SLF1, SLIT2, SLIT3, SLX4IP, SMYD3, SNTG1, SNTG2, SNX2, SORCS2, SORCS3, SOX5, SPIDR, SPTLC1, SRFBP1, ST6GALNAC3, STXBP6, SURF4, SUSD6, TAF6, TARS1, TBC1D5, TBC1D9, TBCA, TBL1X, TCF7L2, TEAD1, TENM2, TENM4, TENT2, TGFB2, TIMM13, TJP2, TMEM132C, TMSB15B, TMTC2, TNPO1, TPK1, TPT1, TRPM3, TRPS1, TSHZ1, TSHZ2, TSNARE1, TSPAN5, TTC39B, TTK, TXN, UBAP2, UBE2E2, UBE2R2, UBE3D, UBQLN1, UNC13B, USPL1, UTRN, VCL, VCP, VPS13A, WDR36, WDR7, WDR70, WT1, WWOX, XKR4, YAP1, YBX1, YTHDC2, YWHAH, ZDHHC14, ZEB2, ZFAND5, ZMIZ1, ZNF423, ZNF462, ZNF516, ZNF521, ZNF618, ZNF804B, ZYX
Column: mmc6.xlsx-C4_vs_C6-The_differentially_expressed_genes_between_male_undifferentiated_supporting_cells_C4_and_female_undifferentiated_cells_C6

Genes (432): ABCE1, ABTB3, ACTR3, ACVR2A, ADAM10, ADAMTS18, ADGRL2, ADGRL3, ADH4, ADK, AFDN, AIF1L, AKAP6, ALCAM, ALDH1A2, ANK2, ANK3, ANO1, ANOS1, AP2A2, APC, ARB2A, ARHGAP17, ARHGAP21, ARHGAP29, ARHGAP42, ARHGAP5, ARID1B, ARID2, ARID4B, ARID5B, ARL5B, ASAP1, ASXL3, ATF3, ATP5F1B, ATP8A1, AUH, AXL, B4GALT6, BICD1, BICD2, BRINP1, BZW1, BZW2, CACHD1, CACNA1H, CACNA2D3, CACNB2, CALM1, CAMSAP2, CANX, CAPZB, CASK, CCDC171, CCDC85C, CCDC88C, CCDC93, CCND1, CCNI, CCT6A, CCT8, CD164, CDC20, CDC5L, CDH4, CDH6, CDK14, CDK6, CDK8, CDV3, CELF2, CENPK, CERT1, CHST15, CHSY3, CKAP2, CKAP4, CNBP, CNKSR2, CNN3, CNOT7, CNTLN, CNTN6, CNTNAP5, COBLL1, COL5A1, COLEC12, CORIN, CPLANE1, CREB5, CRIM1, CSDE1, CSMD1, CTDSPL, CTNND2, CUX1, CWC27, DAAM1, DAG1, DCAF12L2, DCLK1, DCP2, DENND1A, DEPDC1B, DHRS3, DIAPH2, DIP2C, DMD, DMRT1, DMXL1, DNAJB6, DNAJC13, DOCK1, DOCK4, DOK6, DPP10, DPYSL2, DSP, DST, ECPAS, EEF2, EFNA5, EGFLAM, EGFR, EHBP1, EIF2AK3, EIF5A2, EIF5B, EML4, ENAH, ENO1, ENOX1, EPHA5, EPS8, ERBIN, ESYT2, FAM3C, FAR2, FARP1, FBN2, FBN3, FBXL17, FERMT1, FEZ2, FGFR3, FGGY, FHOD3, FKBP4, FMNL2, FNBP1L, FOXP1, FREM1, FREM2, FRMD3, FRMPD4, FSTL1, FUBP1, FUBP3, FUS, GALNT16, GALNT2, GBE1, GCLM, GDPD5, GHR, GMDS, GNAQ, GNE, GXYLT2, HDAC2, HDAC4, HEATR5A, HECTD1, HIBCH, HIVEP1, HLCS, HMGA2, HMGB1, HMGB2, HNRNPUL1, HOOK3, HPS3, HSP90AA1, HSPA8, HSPA9, IGF1R, ITGA6, ITGAV, ITGB1, ITPK1, JAG1, JARID2, JUN, KALRN, KIAA1217, KIF1B, KIF5B, KLF12, KLF6, KPNA2, LARP4B, LASP1, LEF1, LMNA, LMNB1, LPP, LRBA, LRP1B, LRRFIP1, LRRFIP2, LRRTM4, LTBP1, MAGI1, MAML2, MAN2A1, MAP1A, MAP3K1, MAP4K5, MARK1, MAST4, MBNL2, MCTP2, MEF2A, MELK, MET, MGRN1, MICAL2, MICU2, MND1, MRTFA, MSH3, MT-ATP6, MT-CO1, MT-CO2, MT-CO3, MT-CYB, MT-ND1, MT-ND2, MT-ND3, MT-ND4, MT-ND5, MT-ND6, MYH10, MYH9, MYLK, MYO9A, NACA, NADK, NAP1L1, NAV2, NCOR2, NDUFA10, NEBL, NEK1, NELL2, NEO1, NFIA, NFIB, NFYC, NHS, NKD1, NLGN1, NOTCH2, NOVA1, NPM1, NPNT, NPTN, NR2F2, NR3C2, NRXN3, NUBPL, NUCKS1, NUCLEOLIN, NUP155, NUP50, OXSR1, PALS1, PARD3, PDE7A, PDLIM1, PDPK1, PDZD2, PFKP, PHIP, PHLDB2, PIGK, PIK3R1, PKLR, PLEKHA5, PLOD2, PLS3, POU2F1, PPARGC1A, PPIB, PPIP5K2, PPM1H, PPP1R12A, PPP2R2A, PPP4R4, PREX1, PRKCI, PRLR, PRR5, PTBP1, PTBP3, PTK2, PTN, PTPN14, PTPN21, PTPN3, PTPRD, PTPRF, PTPRN2, PTPRQ, PUM1, RAB1B, RAB5A, RAD23B, RAD51B, RAI14, RARB, RBBP4, RBMS1, RBMS3, RGL1, RIC8B, RIOK3, RIPOR3, ROR1, RPL5, RPL6, RPLP0, RPS6KA3, RRM2, RTN4, RUFY3, RYR2, SBF2, SCAPER, SEMA3A, SERBP1, SERINC5, SERPINI1, SET, SGCD, SGPL1, SH3PXD2A, SHANK2, SHISA9, SHROOM3, SINHCAF, SIPA1L1, SKI, SKIC3, SLC12A4, SLC23A2, SLC35F1, SLC38A2, SLF1, SLIT2, SLIT3, SLX9, SMC2, SMC5, SNTG1, SOX5, SPAG16, SPATS2L, SPIDR, SPON1, SPTAN1, SPTBN1, SREK1, SRGAP1, SRSF2, ST3GAL3, ST6GALNAC3, STOX2, STXBP6, SUCO, SVIL, SYNCRIP, SYNJ2, TBC1D15, TBC1D5, TCF12, TEAD1, TEAD4, TENM3, TENM4, TES, THOC1, THSD4, THSD7B, TIAM2, TLL1, TMED10, TMEM108, TMEM131, TMTC1, TNRC6B, TNS3, TOX3, TRABD2B, TRIO, TRPM3, TTC3, TTC7A, TUBA1B, UBAP2, UBE2C, UBE2E2, UNC13B, USP45, VAV2, VCL, VGLL4, VPS13A, WDR1, WDR36, WDR70, WWC2, XKR4, XPA, YPEL1, YWHAB, ZCCHC7, ZEB1, ZMIZ1, ZNF385B, ZNF462
Column: mmc6.xlsx-C2_vs_C7-The_differentially_expressed_genes_between_supporting-Sertoli-intermediate_cells_C2_and_supporting-granulosa-intermediate_cells_C7

Genes (685): ABCE1, ABTB3, ACSS3, ACVR2A, ADAM10, ADAM23, ADAMTS12, ADAMTS18, ADAMTS6, ADD1, ADGRL2, ADGRL3, ADH4, ADK, AFDN, AFF2, AFG2A, AGPAT4, AKT3, ALDH1A2, ALX1, AMD1, AMH, ANK2, ANKRD10, ANKRD28, ANO1, ANO5, ANOS1, ANP32B, AP2A2, APC, APLP2, APP, ARB2A, ARGLU1, ARHGAP17, ARHGAP21, ARHGAP29, ARHGAP42, ARHGAP5, ARHGEF3, ARHGEF7, ARID1B, ARID2, ARID4B, ARID5B, ARIH1, ARL5B, ARVCF, ASAP1, ASXL3, ATE1, ATF3, ATF4, ATP5F1B, ATP8A1, ATP9B, ATRN, ATRNL1, AUH, BAG3, BASP1, BAZ2B, BBS9, BBX, BCL11A, BCL2, BICC1, BICD1, BICD2, BMPR1A, BMPR2, BRD1, BRD7, BRF1, BRINP1, BZW1, BZW2, CACHD1, CACNA1C, CACNA1D, CACNA1H, CACNA2D1, CACNA2D3, CACNB2, CADM1, CALM1, CAMK2D, CAMSAP2, CAPN6, CAPRIN1, CAPZB, CARMIL1, CARS1, CASK, CAST, CBLB, CCDC85C, CCDC88A, CCDC88C, CCDC91, CCDC93, CCND1, CCNI, CCSER2, CCT6A, CD164, CD47, CDC42BPB, CDC73, CDH2, CDH4, CDH6, CDK14, CDK6, CDK8, CDKAL1, CDV3, CECR2, CELF1, CELF2, CEP170, CGNL1, CHSY3, CHUK, CKB, CLASP1, CLINT1, CLIP1, CMSS1, CNBP, CNKSR2, CNN3, CNOT7, CNTLN, COBLL1, COG5, COL12A1, COL5A1, COLEC12, CORIN, CPNE4, CREB5, CRIM1, CSNK1A1, CTBP1, CTDSPL, CTNND2, CUX1, CYP17A1, DAAM1, DACH2, DAG1, DCAF12L2, DCBLD1, DCBLD2, DCLK1, DCP2, DDX3X, DENND1A, DGKQ, DHRS3, DIAPH2, DIP2C, DLG1, DMD, DMRT1, DMXL1, DNAAF9, DNAJB14, DNAJB6, DOCK1, DOCK4, DOCK7, DOK6, DPH6, DPP10, DSP, DST, DTNA, EEF1B2, EEF2, EEFSEC, EGFLAM, EGFR, EHBP1, EHMT1, EIF2AK3, EIF3D, EIF4E, EIF4G2, EIF4G3, EIF5, ELL, EML1, EML4, ENAH, ENOX1, EPB41L5, EPHA5, EPHA7, EPRS1, ERBIN, ERI3, ESR1, ESRRG, ETV1, EXOC2, EXT1, EZH2, FAM133B, FAM3C, FAR2, FARP1, FBN2, FBN3, FBXL17, FBXL7, FBXW7, FEZ2, FGD5, FGFR3, FGFRL1, FHOD3, FLNB, FMNL2, FMR1, FNBP1L, FNDC3B, FOXN2, FOXP1, FOXP2, FREM2, FRMD3, FRMPD4, FRZB, FSTL1, FUBP1, FUBP3, FXR1, G3BP1, G3BP2, GALNT18, GALNT2, GALNT7, GARNL3, GCLM, GDPD5, GHR, GLI2, GLI3, GLS2, GMDS, GNAS, GNE, GPC4, GRIP1, GSTA2, GTF2B, GULP1, GXYLT2, HDAC2, HDAC4, HDGF, HDLBP, HECTD1, HERC2, HIVEP1, HLCS, HMCN1, HMGA2, HMGB1, HNRNPA1, HNRNPA2B1, HNRNPA3, HNRNPDL, HNRNPM, HOOK3, HSP90AA1, HSP90AB1, HSPA8, IGF1R, IL1RAPL1, INO80, INPP5A, INTS6, IPO11, ITCH, ITGA2, ITGA6, ITGAV, ITGB1, ITGB8, ITPK1, JAG1, JAG2, JARID2, JUN, KALRN, KANSL1L, KCNQ1, KIAA1217, KIAA1549, KIF13A, KIF13B, KIF26B, KIF5B, KLF12, KLF6, KLHL7, KPNA4, KTN1, LAMA1, LARGE1, LARP4, LASP1, LDAH, LEF1, LHFPL6, LMNA, LPP, LRBA, LRMDA, LRP12, LRRC1, LRRC4C, LRRTM4, LTBP1, MACF1, MADD, MAGI1, MAML2, MAN2A1, MAP1A, MAP3K1, MAP3K21, MAP3K5, MAP4K4, MAP4K5, MAPK4, MAPKAP1, MARCKS, MARK1, MAST4, MBNL2, MED13L, MEF2A, MEIS2, MET, METTL24, MEX3A, MEX3B, MFGE8, MGAT4A, MGRN1, MICAL2, MICU2, MID1, MLLT10, MLXIP, MND1, MRTFA, MSH3, MSI2, MT-ATP6, MT-ATP8, MT-CO1, MT-CO3, MT-CYB, MT-ND1, MT-ND2, MT-ND3, MT-ND4, MT-ND4L, MT-ND5, MT-ND6, MTHFD1L, MYH10, MYH9, MYLK, MYO6, MYO9A, NAA35, NAP1L1, NAP1L4, NASP, NAV2, NBEA, NCALD, NCAM1, NCK1, NCKAP5, NCOR2, NDUFA10, NELL2, NEO1, NFIA, NFXL1, NHS, NKAIN2, NKD1, NLGN1, NOP58, NPAS3, NPM1, NPNT, NPTN, NR2F2, NR3C2, NRIP1, NUBPL, NUCKS1, NUCLEOLIN, OGT, OXSR1, PABPC1, PAFAH1B1, PAIP1, PAK1, PALS1, PARD3, PARD3B, PAX2, PBX3, PCDH7, PDE7A, PDE7B, PDIA3, PDLIM1, PDZD2, PFKP, PGBD5, PHF14, PHIP, PHLDB2, PIK3C3, PIK3R1, PIP4K2A, PKLR, PLBD1, PLCB1, PLCL2, PLEKHA5, PLOD2, PLXNB2, POR, POSTN, PPARGC1A, PPIP5K2, PPM1B, PPM1H, PPP1CB, PPP1R12A, PPP2R2A, PPP2R2D, PPP2R5E, PPP4R3A, PPP4R4, PREX1, PRKCI, PRLR, PRR5, PRRC2C, PRTG, PSMB7, PSMD14, PTBP1, PTK2, PTN, PTPN13, PTPN14, PTPN21, PTPN3, PTPRD, PTPRF, PTPRG, PTPRK, PTPRN2, PTPRS, PTPRT, PUM1, PUM2, PXDN, QKI, QSER1, RAB10, RACK1, RAD51B, RAF1, RAI14, RALGAPA1, RAPGEF2, RARB, RBBP4, RBFOX1, RBM26, RBMS1, RBMS3, RBMXL1, RERG, RFTN2, RFX3, RGL1, RIC8B, RICTOR, RIPOR3, ROBO1, ROCK2, RPL21, RPL5, RPL6, RPLP0, RPS15, RPS19, RPS2, RPS3A, RSRP1, RTN4, RUFY3, RYR2, SARNP, SASH1, SBF2, SBNO1, SCAF11, SCAPER, SCUBE1, SDK1, SEC62, SECISBP2, SEMA3A, SERBP1, SERINC5, SERPINI1, SESN1, SET, SGCD, SGPL1, SH2D6, SH3KBP1, SH3PXD2A, SHANK2, SHISA9, SHROOM2, SHROOM3, SIPA1L1, SIPA1L2, SKAP2, SKI, SLC12A2, SLC12A4, SLC12A7, SLC23A2, SLC35F1, SLC38A2, SLC4A7, SLF1, SLIT2, SLIT3, SMARCA2, SMARCE1, SMYD3, SNX5, SOX5, SOX6, SPAG16, SPARC, SPATS2L, SPIDR, SPTAN1, SPTBN1, SRGAP1, SRSF1, ST3GAL3, ST6GALNAC3, STAG2, STK38L, STOX2, STRBP, STRN, STRN3, STXBP4, STXBP5, STXBP6, SVIL, SYNCRIP, SYNJ2, TACC3, TAFA2, TANC1, TAX1BP1, TBC1D14, TBC1D32, TBC1D5, TBL1XR1, TCF12, TCF3, TCF7L2, TEAD1, TENM2, TENM3, TENM4, TES, TEX10, TGFB2, TGFBR3, THADA, THSD4, THSD7B, TJP1, TJP2, TKT, TLE1, TMED10, TMEM108, TMEM131, TMEM132C, TMEM178B, TMSB15B, TMTC1, TNS3, TOP2A, TOP2B, TOX3, TP53BP2, TPD52, TPM3, TRABD2B, TRIO, TRPM3, TRPM7, TRPS1, TSHZ1, TSPAN18, TTC21B, TTYH3, TUBA1B, TUT7, U2AF1, UBAC2, UBAP2, UBE2D2, UBE2G1, UBE2W, UBL3, UNC13B, UNC5C, USP15, USP22, USP24, USP47, USP54, USP6NL, VAPB, VAV2, VCL, VGLL4, VPS13A, VPS8, WAPL, WASL, WDR1, WDR43, WT1, WTAP, WWC2, XKR4, XPA, YTHDC2, YTHDF3, YWHAB, ZCCHC24, ZDHHC17, ZEB1, ZEB2, ZMIZ1, ZNF207, ZNF385B, ZNF423, ZNF462, ZNF516, ZNF521, ZNF536, ZNF618
Column: mmc6.xlsx-C1_vs_C8-The_differentially_expressed_genes_between_pre-Sertoli_cells_C1_and_pre-granulosa_cells_C8

Genes (6): ARB2A, IPO11, JMY, PRRC1, RFX3, ZBTB35
Column: mmc7.xlsx-C4_vs_C6-Unnamed_8

Genes (408): AADAT, ABCA1, ABCC8, ABHD17B, ACAA2, ACER2, ACYP2, ADAMTS12, ADAMTS6, ADAMTS8, ADAMTS9, ADGRD1, AGPAT4, AGTPBP1, AKAP11, ALDH1A1, ALDH4A1, AMACR, AMOTL2, ANK2, ANKRD1, AP1S3, APLP2, APTX, ARHGAP1, ARHGAP17, ARHGAP21, ARHGAP26, ARL15, ARL4A, ARL4C, ARRDC3, ARSK, ARTN, ARX, ASIC1, ATP8A1, AUH, AUTS2, BACH2, BEGAIN, BET1, BFSP2, BICRAL, BLOC1S4, BMP2, BNC2, BORCS5, BTBD1, BZW1, CAAP1, CACNA1S, CACUL1, CADM2, CALCRL, CAMK4, CAPN13, CARS2, CAVIN1, CBARP, CCDC122, CCDC149, CCDC93, CCND2, CCNK, CD47, CD79B, CDC14B, CDC42EP3, CDK8, CEP78, CETN3, CHDH, CHID1, CHSY3, CIAO3, CLBA1, CLPTM1L, CNKSR2, CNNM2, CNOT4, CNOT6L, CNTFR, COBLL1, COL3A1, COMMD1, COMMD9, COPS4, CORO2A, CPLX1, CRPPA, CSMD2, CTPS1, CTSV, CUX2, CWC27, CXCL14, CYP2R1, DAPK1, DCLK1, DCP2, DCTD, DCTN6, DDX1, DEPDC1B, DGKB, DIRAS2, DMRT1, DNAJB5, DPYSL2, DPYSL4, DRC11, DSP, DTWD2, DUSP1, DYM, ECRG4, EDIL3, EDN2, EFHC2, EGFR, ELL2, ENAH, ENPP6, EPAS1, EPB41L5, EPS15, FAM114A2, FANCG, FBXL22, FBXL7, FBXW7, FER, FERD3L, FEZ2, FGF16, FILIP1, FLNB, FN1, FNDC3B, FOXF1, FOXL2, FREM2, FRMD3, FRMD4B, FSD1L, GABRA4, GADL1, GALNT15, GALNT17, GALNT2, GATA6, GCNT1, GDPD5, GHR, GIN1, GJC2, GKAP1, GNE, GPR6, GUCY1A2, HACD2, HDAC4, HECW2, HELLS, HIF1AN, HMGCLL1, HMGCR, HMGCS1, HNRNPH2, HSD17B4, HSDL2, HTR1B, IFT52, IGDCC3, IHH, IL11RA, IL17RA, INIP, ITGA9, ITGB5, JADE2, JAG1, JCAD, JMJD4, KALRN, KATNAL2, KATNBL1, KCNA5, KCNJ6, KCNK2, KHDRBS2, KIAA1328, KIAA1671, KIF20B, KIF26B, KIF2A, KLHDC8A, KLHL24, KRT7, LARGE1, LCLAT1, LEMD2, LHX9, LIMS1, LIPG, LMAN1L, LMO4, LOXHD1, LPL, LRIG1, LRIG3, LRRC2, LRRC45, LTA, LYPLAL1, LYRM7, LYSMD3, MAF, MAGI1, MAP3K1, MAST2, MAST4, MCU, ME3, MED18, MEF2C, MEP1B, METTL24, METTL4, MEX3D, MGLL, MITF, MLLT3, MLLT6, MRPL39, MRPS18A, MRPS22, MRPS28, MSANTD1, MTAP, MYBPC1, MYLK3, MYOM1, MYRF, NAA35, NAB1, NADK2, NAIF1, NARS2, NCBP1, NDNF, NDST3, NDUFAB1, NDUFB4, NEBL, NELL2, NET1, NFIL3, NIM1K, NKD1, NKTR, NKX2-6, NR2E3, NREP, NRK, NSA2, NTNG1, NUDT2, OSBPL5, OXCT1, PANK3, PARD6B, PCDH18, PDE3A, PDGFD, PDZD2, PEX14, PGD, PHAX, PHLDA2, PHYH, PIK3R1, PLA2R1, PLIN2, POLQ, POLR1E, POT1, PREX1, PROM2, PRPF39, PRR5, PRRC1, PSTPIP2, PTBP3, PTPN14, RAG2, RGMB, RGP1, RICTOR, RIMS3, RIPK4, RNF128, RNF216, RNF38, RPL22L1, RPL34, RPL7, RPS19BP1, RSU1, RTCA, RUNX1T1, SAMSN1, SEC11C, SEMA3C, SEMA3D, SERGEF, SESN1, SGMS1, SGTB, SH3KBP1, SHOC1, SIL1, SIX1, SLC12A4, SLC15A2, SLC25A24, SLC25A46, SLC35F1, SLC38A8, SLC38A9, SLC39A13, SLC46A2, SLC49A3, SLC6A2, SLF1, SLIT3, SMC5, SMKR1, SMPDL3A, SMU1, SNX24, SNX7, SPEF2, SPINK4, SPRY1, SPTLC3, SREK1, SRFBP1, SRP19, SSBP2, ST3GAL4, ST8SIA1, ST8SIA4, ST8SIA5, STT3B, STX16, STXBP6, SUSD6, SV2B, TARS1, TAX1BP3, TBC1D2, TBL1X, TBX2, TDRD7, TENM3, TGFBI, THADA, THAP1, THEMIS, THOC2, THSD7B, TIMP3, TLE3, TLL2, TMEM11, TMEM38B, TPM2, TRIM23, TRNAU1AP, TRPA1, TRPM3, TSHZ1, TTC39C, TTPA, TUBB6, TYW5, UBE2W, ULK1, UMPS, UNC13B, UPK3A, USP13, USP24, USP4, VAX1, VCP, VEPH1, VWA2, XKR9, XRCC4, XYLB, YES1, ZBTB35, ZBTB7C, ZFAND5, ZMYND11
Column: mmc7.xlsx-C1_vs_C8-Unnamed_8

Paper: PMC11976570 (part 2 of 2)
